Paper: PMC3590070
Gene lists read by software from the paper's tables and supplementary files (Rummagene). Names were converted to human gene symbols, whatever the organism studied; row order is not kept.

Column: v1.xml-Table_1-Gene
Genes (11): ALDH7A1, PNPO, ABAT, DPYD, ATP7A, PC, TRPM6, PHGDH, SLC2A1, GAMT, SLC25A22
